Gene lists read by software from the paper's tables and supplementary files (Rummagene). Names were converted to human gene symbols, whatever the organism studied; row order is not kept.

Genes (10): ST3GAL2 UGT8 B3GALT4 ST3GAL5 OGT ST6GAL1 EOGT B4GALNT1 ST8SIA3 GLT8D1
Column: awz358.nxml--Glycosyltransferase
Caption: rather than secondary to the disease process. Mutations discovered to date are included in **Table 1**  Defects affecting specific glycosyltransferase enzymes observed in neurodegenerative diseaseST6GAL1B3GALT4ST3GAL2B4GALNT1ST8SIA3ST3GAL5GLT8D1UGT8EOGTOGT

Paper: PMC7241952
